Paper: PMC2694827
Gene lists read by software from the paper's tables and supplementary files (Rummagene). Names were converted to human gene symbols, whatever the organism studied; row order is not kept.

Column: 1755-8794-2-23.nxml--GeneName
Caption: whose expression was at least two-fold higher in tumor than in normal ovary. Table **1**  List of genes whose ratios are at least two-fold higher in ovarian serous adenocarcinoma compared to normal ovaryTACSTD1ATAD4CLDN3THC2539702BCL11ALOC146439C1orf172MARVELD3SNIPRNF183TYMSAX721087BUB1BBU540282EYA2ERBB4CDCA2THC2648851AJ420543PAX8AK090477BC038245PTTG2CAPSCYP4X1AK022268DTLCHODLFLJ14712GCNT3FLJ22795MYBDNMT3BCR749547PRAMEAGMATBRAFBC008476CDC6THC2640472DTNBP1IGF2BP3F5CDT1CAPN1ZMYND15AF268613DHFRDKFZp762E1312FOXF2RASSF4USP34SDHAP3SALL4POU5F1CD44
Genes (39): DNMT3B, BUB1B, SALL4, PRAME, ZMYND15, PAX8, BCL11A, CDT1, CLDN3, IGF2BP3, POU5F1, MYB, PTTG2, DHFR, F5, USP34, CAPS, TYMS, RASSF4, CDCA2, CD44, CYP4X1, FOXF2, GCNT3, CHODL, RNF183, EPCAM, AGMAT, CAPN1, BRAF, MARVELD3, ERBB4, DTL, DTNBP1, EYA2, SRCIN1, KDF1, CDC6, PRR15L
